Source: Rummagene, which extracts columns of genes from supplementary tables. Genes are given as human symbols even where the study used another organism, and not in the table's order.

Genes (29): ARID1A, ATM, ATP23, ATR, CEP43, CREB1, DCK, EFNB3, ENDOV, FANCE, FLI1, GPC3, HOXC11, IDH1, MAPKAPK3, MSH4, PALB2, PLK3, PMS2, POLD1, PRKCD, RAD18, RAD9A, RBM15, SLX4, SMAD4, STYK1, TBL1XR1, WHR1
Column: ncomms13837-s3.xlsx-Sheet1-Supplementary_Data_2-_VE-821_hits_in_both_HCC1143_and_MCF12A
Caption: Supplementary Data 2VE-821 hits in both HCC1143 and MCF12A

Genes (1164): AAK1, ABI1, ABL1, ABL2, ACKR3, ACSL3, ACSL6, ACVR1, ACVR1B, ACVR1C, ACVR2A, ACVR2B, ACVRL1, ADCK1, ADCK2, ADCK5, ADK, ADPGK, AFF3, AGK, AK1, AK2, AK3, AK5, AK7, AKAP9, AKT1, AKT2, AKT3, ALDH18A1, ALDH2, ALK, ALKBH2, ALKBH3, ALPK2, ALPK3, AMER1, AMHR2, ANKK1, APC, APEX1, APEX2, APTX, ARAF, ARHGAP26, ARHGEF12, ARID1A, ARID2, ARNT, ASPSCR1, ASXL1, ATF1, ATM, ATP23, ATR, ATRIP, ATRX, AURKA, AURKB, AURKC, AXIN1, AXL, BAP1, BCKDK, BCL10, BCL11A, BCL2, BCL3, BCL6, BCL7A, BCL9, BCOR, BCR, BIRC3, BLK, BLM, BMP2K, BMPR1A, BMPR1B, BMPR2, BMX, BRAF, BRCA1, BRCA2, BRD2, BRD3, BRD4, BRDT, BRIP1, BRSK2, BTK, BUB1, BUB1B, CALM1, CALM2, CALM3, CAMK1, CAMK1D, CAMK1G, CAMK2A, CAMK2B, CAMK2D, CAMK2G, CAMK4, CAMKK1, CAMKK2, CAMTA1, CANT1, CARD11, CASK, CBL, CBLB, CBLC, CCDC6, CCNB1IP1, CCND1, CCND2, CCND3, CCNE1, CCNH, CCNL1, CD74, CDADC1, CDC42BPA, CDC42BPB, CDC42BPG, CDC7, CDC73, CDH1, CDH11, CDK10, CDK11A, CDK11B, CDK12, CDK13, CDK14, CDK15, CDK16, CDK17, CDK18, CDK2, CDK20, CDK3, CDK4, CDK5, CDK5R1, CDK5R2, CDK6, CDK7, CDK8, CDK9, CDKL1, CDKL2, CDKL3, CDKL4, CDKL5, CDKN1A, CDKN1B, CDKN1C, CDKN2A, CDKN2B, CDKN2C, CDKN2D, CDX2, CEBPA, CEP43, CERK, CERT1, CETN2, CHAF1A, CHCHD7, CHEK1, CHEK2, CHIC2, CHKA, CHKB, CHN1, CHUK, CIB2, CIC, CILK1, CIT, CKB, CKM, CKMT1B, CKMT2, CKS1B, CKS2, CLK1, CLK2, CLK3, CLK4, CLP1, CLTC, CMPK1, CNBP, CNTRL, COASY, COL1A1, COMMD3, COQ8B, COX6C, CPNE3, CREB1, CREB3L1, CREB3L2, CREBBP, CRIM1, CRKL, CRLF2, CRTC1, CRTC3, CSF1R, CSK, CSNK1A1, CSNK1A1L, CSNK1D, CSNK1E, CSNK1G1, CSNK1G2, CSNK1G3, CSNK2A1, CSNK2A2, CSNK2B, CTNNB1, CYLD, DAPK1, DAPK2, DAPK3, DAXX, DCK, DCLK1, DCLRE1A, DCLRE1B, DCLRE1C, DDB1, DDB2, DDIT3, DDR1, DDR2, DDX10, DDX5, DDX6, DEK, DGKA, DGKB, DGKD, DGKG, DGKH, DGKI, DGKK, DGKQ, DGUOK, DICER1, DLG1, DLG2, DLG3, DLG4, DMC1, DMPK, DNM2, DNMT3A, DTYMK, DUSP21, DUT, DUX4, DYRK1A, DYRK1B, DYRK2, DYRK3, DYRK4, EBF1, ECT2L, EEF2K, EFNA3, EFNA4, EFNA5, EFNB3, EGFR, EIF2AK1, EIF2AK2, EIF2AK3, EIF2AK4, EIF4A2, ELF4, ELK4, ELP1, EME1, EME2, EML4, ENDOV, EP300, EPHA1, EPHA10, EPHA2, EPHA3, EPHA4, EPHA5, EPHA6, EPHA7, EPHA8, EPHB1, EPHB2, EPHB3, EPHB4, EPHB6, EPS15, ERBB2, ERBB3, ERBB4, ERC1, ERCC1, ERCC2, ERCC3, ERCC4, ERCC5, ERCC6, ERCC8, ERG, ERN1, ERN2, ETNK1, ETV1, ETV4, ETV5, ETV6, EWSR1, EXO1, EXOSC10, EXT1, EXT2, EZH2, EZR, FAAP24, FAN1, FANCA, FANCB, FANCC, FANCD2, FANCE, FANCF, FANCG, FANCI, FANCL, FANCM, FAS, FASN, FASTK, FBXO11, FBXW7, FCSK, FEN1, FER, FES, FEV, FGFR1, FGFR2, FGFR3, FGFR4, FGFRL1, FGR, FH, FHIT, FIP1L1, FLI1, FLT1, FLT3, FLT4, FN3K, FN3KRP, FNBP1, FOXL2, FOXO1, FOXO3, FOXP1, FRK, FUBP1, FUS, FXN, FYN, GAK, GALK1, GALK2, GAS7, GATA1, GATA3, GCK, GEN1, GK, GK2, GMPS, GNA11, GNAQ, GNAS, GNE, GOLGA5, GOPC, GPC3, GRK1, GRK2, GRK3, GRK4, GRK5, GRK6, GRK7, GSK3A, GSK3B, GTF2H1, GTF2H2, GTF2H3, GTF2H4, GTF2H5, GUCY2C, GUCY2D, GUCY2F, GUK1, H2AX, H3-3A, H4C9, HASPIN, HCK, HELQ, HERPUD1, HEY1, HIP1, HIPK1, HIPK2, HIPK3, HIPK4, HK1, HK2, HK3, HMGA1, HMGA2, HNF1A, HNRNPA2B1, HOOK3, HOXA11, HOXA13, HOXA9, HOXC11, HOXC13, HOXD11, HOXD13, HRAS, HSP90AA1, HSP90AB1, HSPB8, HUNK, HUS1, IDH1, IDH2, IGF1R, IGF2R, IKBKB, IKBKE, IKBKG, IKZF1, IL2RG, IL6ST, ILK, INSR, INSRR, IP6K1, IP6K2, IP6K3, IPMK, IRAK1, IRAK2, IRAK3, IRAK4, IRF4, ITK, ITPK1, ITPKA, ITPKB, ITPKC, JAK1, JAK2, JAK3, JAZF1, JUN, KALRN, KAT6A, KAT6B, KCNH2, KCNH8, KCNJ5, KDM5A, KDM5C, KDM6A, KDR, KHK, KIAA1549, KIF5B, KIT, KLF4, KLF6, KLK2, KMT2C, KMT2D, KRAS, KSR1, KSR2, KTN1, LASP1, LATS1, LATS2, LCK, LHFPL6, LIFR, LIG1, LIG3, LIG4, LIMK1, LIMK2, LMO1, LMTK1, LMTK2, LMTK3, LPP, LRIG3, LRRK1, LRRK2, LTK, LYN, MAD2L2, MAF, MAFB, MAGI1, MAGI3, MAK, MAML2, MAP2K1, MAP2K2, MAP2K3, MAP2K4, MAP2K5, MAP2K6, MAP2K7, MAP3K1, MAP3K10, MAP3K11, MAP3K12, MAP3K13, MAP3K14, MAP3K15, MAP3K2, MAP3K20, MAP3K3, MAP3K4, MAP3K5, MAP3K6, MAP3K7, MAP3K8, MAP3K9, MAP4K1, MAP4K2, MAP4K3, MAP4K4, MAP4K5, MAPK1, MAPK10, MAPK11, MAPK12, MAPK13, MAPK14, MAPK15, MAPK3, MAPK4, MAPK6, MAPK7, MAPK8, MAPK9, MAPKAPK2, MAPKAPK3, MAPKAPK5, MARK1, MARK2, MARK3, MARK4, MAST2, MAST3, MAST4, MASTL, MATK, MAX, MBD4, MDC1, MDM2, MDM4, MECOM, MED12, MELK, MEN1, MERTK, MET, MGMT, MINK1, MITF, MKNK1, MKNK2, MLH1, MLH3, MMS19, MN1, MNAT1, MNX1, MOS, MPG, MPL, MPLKIP, MPP1, MPP2, MPP3, MRE11, MSH2, MSH3, MSH4, MSH5, MSH6, MSI2, MST1R, MTCP1, MTOR, MUS81, MUSK, MUTYH, MVK, MYB, MYC, MYCL, MYCN, MYLK, MYLK2, MYO3A, MYO3B, N4BP2, NABP2, NAGK, NBN, NCOA1, NCOA2, NCOA4, NDRG1, NEIL1, NEIL2, NEIL3, NEK1, NEK11, NEK2, NEK3, NEK4, NEK5, NEK6, NEK7, NEK8, NEK9, NF1, NF2, NFE2L2, NFIB, NFKB2, NHEJ1, NIN, NKX2-1, NLK, NME1, NME2, NME3, NME4, NME5, NME6, NME7, NONO, NOTCH1, NOTCH2, NPM1, NPR2, NR4A3, NRAS, NRBP1, NRBP2, NRK, NSD1, NSD2, NSD3, NT5C2, NTHL1, NTRK1, NTRK2, NTRK3, NUAK1, NUAK2, NUCKS1, NUDT1, NUMA1, NUP62, NUTM1, NUTM2A, NUTM2B, OGG1, OMD, OSR1, P2RY8, PACSIN1, PAFAH1B2, PAK1, PAK2, PAK3, PAK4, PAK5, PAK6, PALB2, PANK1, PANK2, PANK3, PANK4, PAPSS1, PAPSS2, PARP1, PARP2, PASK, PATZ1, PAX3, PAX7, PAX8, PBK, PBRM1, PCK1, PCK2, PCM1, PCNA, PCSK7, PDCD1LG2, PDE4DIP, PDGFB, PDGFRA, PDGFRB, PDGFRL, PDIK1L, PDK1, PDK2, PDK3, PDK4, PDPK1, PDXK, PER1, PFKFB1, PFKFB2, PFKFB3, PFKFB4, PFKL, PFKM, PFKP, PGK1, PGK2, PHF6, PHKA1, PHKA2, PHKB, PHKG1, PHKG2, PHOX2B, PI4K2A, PI4K2B, PI4KA, PI4KB, PICALM, PIERCE2, PIK3C2A, PIK3C2B, PIK3C2G, PIK3C3, PIK3CA, PIK3CB, PIK3CD, PIK3CG, PIK3R1, PIK3R2, PIK3R3, PIK3R4, PIK3R5, PIKFYVE, PIM1, PIM2, PIM3, PINK1, PIP4K2A, PIP4K2B, PIP4K2C, PIP5K1A, PIP5K1B, PIP5K1C, PIP5KL1, PKIA, PKIB, PKLR, PKM, PKMYT1, PKN1, PKN2, PKN3, PLAG1, PLK1, PLK2, PLK3, PLK4, PML, PMS1, PMS2, PMVK, PNCK, PNKP, POLB, POLD1, POLE, POLG, POLH, POLI, POLK, POLL, POLM, POLN, POLQ, POT1, POU2AF1, POU5F1, PPARG, PPP2R1A, PRCC, PRDM1, PRDM16, PRF1, PRKAA1, PRKAA2, PRKAB1, PRKAB2, PRKACA, PRKACB, PRKACG, PRKAG1, PRKAG2, PRKAG3, PRKAR1A, PRKAR1B, PRKAR2A, PRKAR2B, PRKCA, PRKCB, PRKCD, PRKCE, PRKCG, PRKCH, PRKCI, PRKCQ, PRKCSH, PRKCZ, PRKD1, PRKD2, PRKD3, PRKDC, PRKG1, PRKG2, PRKX, PRP4K, PRPS1, PRPS1L1, PRPS2, PRRX1, PSIP1, PSKH1, PSKH2, PTCH1, PTEN, PTK2, PTK2B, PTK6, PTK7, PTPN11, PXK, RABEP1, RAC1, RAD1, RAD17, RAD18, RAD21, RAD23A, RAD23B, RAD50, RAD51, RAD51B, RAD51C, RAD51D, RAD52, RAD54B, RAD54L, RAD9A, RAF1, RALGDS, RANBP17, RAP1GDS1, RARA, RB1, RBBP8, RBKS, RBM15, RDM1, RECQL, RECQL4, RECQL5, REL, RELA, RET, REV1, REV3L, RFK, RHOH, RIOK1, RIOK2, RIOK3, RIPK1, RIPK2, RIPK3, RIPK4, RNASEL, RNF43, ROCK1, ROCK2, ROR1, ROR2, ROS1, RPA1, RPA2, RPA3, RPA4, RPL22, RPN1, RPS6KA1, RPS6KA2, RPS6KA3, RPS6KA4, RPS6KA5, RPS6KA6, RPS6KB1, RPS6KB2, RPS6KC1, RPS6KL1, RRM2B, RUNX1, RYK, SBDS, SBK1, SCYL1, SCYL3, SDC4, SDHAF2, SDHB, SDHC, SDHD, SETBP1, SETD2, SETMAR, SF3B1, SFPQ, SGK1, SGK2, SGK3, SH2B3, SHPK, SIK2, SKAP1, SLC34A2, SLC45A3, SLK, SLX1A, SLX4, SMAD4, SMARCA4, SMARCB1, SMARCE1, SMG1, SMO, SMUG1, SNRK, SNX29, SOCS1, SOX2, SPECC1, SPEG, SPHK1, SPHK2, SPO11, SRC, SRGAP3, SRMS, SRP72, SRPK1, SRPK2, SRPK3, SRSF2, SRSF3, SS18, SS18L1, SSX1, SSX2, SSX4, STAT3, STAT5B, STK10, STK11, STK16, STK17A, STK17B, STK24, STK25, STK3, STK31, STK32A, STK32B, STK32C, STK33, STK35, STK36, STK38, STK38L, STK39, STK4, STRADA, STRADB, STYK1, SUFU, SUZ12, SYK, TAB1, TAF1, TAF15, TAF1L, TAL1, TAOK3, TBK1, TBL1XR1, TCEA1, TCF12, TCF3, TCF7L2, TDG, TDP1, TDP2, TEC, TEK, TENT5C, TERT, TESK1, TESK2, TET2, TEX14, TFE3, TFEB, TFG, TFRC, TGFBR1, TGFBR2, TGFBR3, THNSL1, THRAP3, TJP2, TK2, TLK1, TLK2, TMPRSS2, TNFAIP3, TNFRSF14, TNFRSF17, TNIK, TNK1, TNK2, TNNI3K, TOP1, TOPBP1, TP53, TP53BP1, TP53RK, TPK1, TPM3, TPR, TRAF7, TREX1, TREX2, TRIB1, TRIB2, TRIB3, TRIM24, TRIM27, TRIM33, TRIO, TRIP11, TRPM6, TRPM7, TSC1, TSC2, TSHR, TSKS, TSSK2, TSSK3, TSSK6, TTBK1, TTBK2, TTK, TTL, TWF1, TWF2, TYK2, TYRO3, U2AF1, UBE2A, UBE2B, UBE2N, UBE2V2, UBR5, UCK1, UCKL1, UHMK1, ULK1, ULK2, ULK4, UNG, USP6, VHL, VRK1, VRK2, VRK3, VTI1A, WAS, WDCP, WEE1, WHR1, WIF1, WNK1, WNK2, WNK3, WNK4, WRN, WT1, WWTR1, XAB2, XPA, XPC, XRCC1, XRCC2, XRCC3, XRCC4, XRCC5, XRCC6, XYLB, YES1, YWHAE, ZAP70, ZBTB16, ZMYM2, ZNF331, ZNF384, ZNF521, ZRSR2
Column: ncomms13837-s2.xlsx-Sheet1-Supplementary_Data_1_-_All_siRNA_included_in_screening_library
Caption: Supplementary Data 1All siRNA included in screening library

Paper: PMC5159945
